Paper: PMC11313856
Gene lists read by software from the paper's tables and supplementary files (Rummagene). Names were converted to human gene symbols, whatever the organism studied; row order is not kept.

Column: sciadv.adp6182_sm.pdf-3-PGF
Genes (38): ALDH1A1 ANKRD1 BACE2 CCND1 CENPF CHST1 COL4A1 CXCL8 CXCR4 DEK DEPP1 EDN1 EFEMP1 FABP5 GDF15 HMGB2 HMOX1 IGFBP4 KCTD12 KDR MGP MKI67 MMP1 MMRN1 MT-ATP6 MT-ND1 MT-ND2 MT-ND5 MT2A PTTG1 PXDN RPS4Y1 SERPINE1 TPX2 TUBA1B TUBB4B TYMS UBE2S

Column: sciadv.adp6182_sm.pdf-3-DEPP1
Genes (37): ANKRD1 CCL2 CCN2 CD93 CENPF CKS1B CLDN5 COL8A1 DCBLD2 EEF1A1 FABP5 FN1 HMGB1 HMGB2 HSPB1 IGFBP4 IL6ST INHBA KDR MGP MMP1 MMP2 MT2A PCLAF PGF PTTG1 PTX3 SERPINE1 SOX17 SULF1 TFPI TFPI2 TGFBR2 TUBA1B TUBB4B TXNDC5 TYMS

Column: sciadv.adp6182_sm.pdf-7-FABP5
Genes (39): ADGRF5 ANKRD1 CCN2 CENPF CHST1 CKS1B CLDN11 COL4A1 CXCR4 DEPP1 EDN1 EEF1A1 EMCN FTH1 HEBP2 HHIP HMGB2 HMOX1 KDR MGP MKI67 MT2A PGF PTTG1 PTX3 PXDN RGS5 RPL13A RPL32 RPS3A RPS4X SERPINE1 SOX4 TCF4 TPX2 TUBA1B TUBB4B TYMS UBE2S

Column: sciadv.adp6182_sm.pdf-7-DEPP1
Genes (36): ANGPT2 ANKRD1 APLN CD55 CD93 CENPF CKS1B CLDN11 COL4A1 CXCR4 EDN1 ESM1 FABP4 FABP5 FN1 GASK1B GDF15 HHIP HMGB2 IGFBP4 JAK1 MKI67 MMP1 PTTG1 PTX3 RALA RNF19A S100A6 SERPINE1 TFPI2 TGM2 TPX2 TUBA1B TUBB4B TYMS UBE2S

Column: sciadv.adp6182_sm.pdf-11-CXCR4
Genes (39): ALDH1A1 APLN ASPM BGN CCND1 CENPF CHST1 CLEC14A CLU COL4A1 DEPP1 EFCAB14 EFEMP1 FABP5 HHIP HMGB1 HMGB2 HMGN2 HMOX1 MALL MDM2 MGP MKI67 MMRN1 MT2A MYH10 PGF PTTG1 PXDN RGS5 SAT1 SERPINE1 SRGN TFPI TPX2 TUBA1B TUBB4B VASH1 WSB1

Column: sciadv.adp6182_sm.pdf-11-CXCR4_1
Genes (39): AKAP12 ALDH1A1 ASPM BGN CCL2 CCND1 CD34 CENPF CHST1 CLEC14A CLU COL4A1 DEPP1 FABP4 FABP5 HHIP HMGA1 HMGB1 HMGB2 HMGN2 HMOX1 IL33R MGP MKI67 MMRN1 MT1E MT2A MYH10 PTTG1 PXDN SAT1 SERPINE1 SRGN TFPI TPX2 TUBA1B TUBB4B VASH1 WSB1
